Source: Rummagene, which extracts columns of genes from supplementary tables. Genes are given as human symbols even where the study used another organism, and not in the table's order.

Genes (650): ABCA8, ABCC4, ABCC9, ABHD2, ABI3BP, ABL2, ACAN, ACOT7, ACTA2, ACTG2, ADAM28, ADAMDEC1, ADAMTS1, ADAMTS12, ADAMTS4, ADCY5, ADH1B, ADIRF, ADM, AFF4, AGT, AHR, AKAP1, AKAP12, ALDH1A3, ALYREF, ANAPC16, ANGPTL4, ANKRD28, ANLN, ANP32B, ANP32E, AOC3, APCDD1, APOD, APOLD1, ARHGAP10, ARHGAP11A, ARID4B, ARID5B, ARIH1, ARL5B, ARL6IP1, ASF1B, ASPM, ASPN, ATAD2, ATF4, ATP1A2, ATP1B1, ATP1B2, ATP1B3, AVPR1A, BACH1, BANF1, BASP1, BAZ1A, BCAM, BCL3, BCL6, BCLAF1, BIRC5, BMP2, BMP4, BTG1, BTG2, BUB1, BUB3, C11orf96, C12orf75, C1QTNF1, C1QTNF6, C1R, C1S, C3, CALM3, CALU, CAMTA1, CAP2, CASQ2, CBX3, CBX5, CBX7, CCDC107, CCDC3, CCDC34, CCDC80, CCDC88A, CCL2, CCN2, CCNA2, CCNB1, CCNB2, CCNL1, CD248, CD36, CD82, CD9, CDC42EP4, CDK1, CDK2, CDKN1A, CDKN2C, CDKN2D, CDKN3, CEBPB, CEBPD, CEMIP2, CENPE, CENPF, CENPK, CENPU, CEP55, CFD, CFL1, CHAF1A, CHD1, CHSY1, CISD1, CIT, CKAP2, CKAP2L, CKS1B, CKS2, CLEC11A, CLIC4, CLMN, CLMP, CLSPN, CNN1, COL12A1, COL14A1, COL1A1, COL1A2, COL3A1, COL4A1, COL4A2, COL4A5, COL5A1, COL5A2, COL6A1, COL6A2, COL6A3, COL8A1, COX4I2, COX8A, COXFA4, CPE, CPEB4, CPT1A, CREB3L1, CREB3L2, CREM, CRIM1, CRISPLD2, CRYAB, CSF1, CSRNP1, CSRP1, CTDSPL, CTSC, CTSK, CXCL1, CXCL12, CXCL14, CXCL2, CXCL8, CYCS, CYGB, DCN, DDIT4, DDX21, DDX3X, DEK, DEPDC1, DGKH, DHFR, DIAPH3, DLGAP5, DLL1, DMPK, DNAJA1, DNAJB1, DNAJB4, DNAJB9, DNAJC9, DNMT1, DNTTIP2, DPYSL3, DSTN, DUSP1, DUSP14, DUT, DYRK3, ECRG4, ECT2, EDIL3, EDNRB, EFEMP1, EFHD2, EGR1, EGR3, EIF5, ELL2, ELN, ELOC, EMP1, ENAH, EPB41L2, ERF, ETS1, ETS2, EZH2, F3, FABP4, FABP5, FAM107B, FAM111B, FANCI, FBLN1, FBLN5, FBXO32, FEN1, FHL1, FHL2, FILIP1, FKBP5, FLNA, FOS, FOSB, FOSL1, FOSL2, FOXM1, FOXO3, FRMD3, FRY, GABARAPL1, GADD45B, GAS7, GBP2, GEM, GGH, GJA1, GLIS2, GMNN, GPRIN3, GPX3, GSK3A, GTSE1, H2AZ1, H2AZ2, H4C3, HAPLN1, HAPSTR1, HBP1, HDGF, HELLS, HES1, HEXIM1, HIGD1B, HMGB1, HMGB2, HMGB3, HMGN1, HMGN2, HMMR, HNRNPA2B1, HNRNPA3, HNRNPAB, HNRNPC, HNRNPR, HSP90AA1, HSP90AB1, HSP90B1, HSPA1A, HSPA1B, HSPB1, HSPB6, HSPB8, HSPD1, HSPH1, ICAM1, ICMT, ID1, ID2, IER2, IER3, IGFBP2, IGFBP3, IGFBP5, IKBIP, IL1R1, IL6, IL7R, INHBA, INPP4B, IQGAP3, IRF2BP2, IRS2, ISLR, ITGA11, ITGA4, ITGA7, ITGA8, ITIH5, JADE1, JCHAIN, JMJD1C, JPH2, JUN, JUNB, KCNA5, KCNAB1, KDM6B, KIAA0040, KIF11, KIF13A, KIF1C, KIF20A, KIF20B, KIF23, KIF4A, KIFC1, KLF10, KLF2, KLF4, KLF6, KLF9, KLHL21, KNL1, KPNB1, KRAS, KREMEN1, LAMB1, LBH, LDHA, LGALS1, LGI4, LITAF, LMNA, LMNB1, LMO4, LMOD1, LOXL2, LPP, LRP1, LSM5, LSP1, LTBP1, LTBP2, LUM, MACROH2A1, MAD2L1, MAFF, MAFG, MAFK, MAP1LC3B, MAP2K3, MAP3K20, MAP3K7CL, MAPK6, MAPKAPK2, MAPRE2, MARCKSL1, MASP1, MASTL, MAT2A, MAZ, MBNL1, MCL1, MCM2, MCM3, MCM4, MCM6, MCM7, MDK, MELK, MEST, MFAP2, MFAP4, MGST3, MIDN, MKI67, MKNK2, MME, MMP2, MSRB3, MT-ND1, MT-ND2, MT-ND3, MT-ND4, MT-ND4L, MT-ND5, MT1A, MT1E, MT1M, MT1X, MT2A, MTHFD2, MTURN, MXI1, MYADM, MYH10, MYH11, MYL9, MYLIP, MYLK, MYOCD, NAMPT, NASP, NBL1, NCAM1, NCAPD2, NCAPG, NCOA7, NDC80, NEGR1, NET1, NEXN, NFATC2, NFE2L2, NFIB, NFIX, NFKB1, NFKBIZ, NIBAN1, NID2, NINJ1, NME1, NNMT, NOLC1, NPC2, NPNT, NR2F2, NR4A2, NR4A3, NRGN, NRIP2, NSD2, NSG1, NTN4, NTRK2, NTRK3, NUCB2, NUCKS1, NUDT4, NUP153, OLFML2A, OLFML3, P4HB, PALLD, PALM2AKAP2, PCLAF, PCNA, PCOLCE, PDE3A, PDGFD, PDGFRA, PDK4, PDLIM5, PDPN, PFKFB3, PFN1, PHF19, PHLDA2, PIMREG, PKM, PLAT, PLAU, PLN, PLP2, PLPP1, PLPP3, PLXDC2, PMAIP1, PNP, PNPLA2, PNRC1, POGLUT3, POSTN, PPIA, PPIF, PPP1CB, PPP1R10, PPP1R12A, PPP1R12B, PPP1R12C, PPP1R15A, PPP1R15B, PPP2R5A, PRKDC, PRNP, PROCR, PRR11, PRSS23, PSIP1, PTGS2, PTN, PTPN1, PTTG1, RAD21, RAD51AP1, RAN, RANBP1, RARRES2, RBBP6, RBBP7, RBMX, RBPMS2, RCAN2, REL, RERGL, RGCC, RGS16, RHOB, RHOQ, ROCK1, RRM1, RRM2, RUNX1, S100A10, S100A13, S100A4, S100A6, SAE1, SAT1, SCARA3, SCARA5, SDCBP, SEPTIN11, SERPINE1, SERPINF1, SERTAD1, SF1, SFPQ, SGO2, SHCBP1, SKA2, SLC25A44, SLC2A3, SLC38A2, SLC39A14, SLC3A2, SLC7A2, SLC7A5, SLIT3, SMC1A, SMC2, SMC4, SMIM3, SNRPD1, SNRPG, SOCS3, SOD2, SOD3, SORBS2, SORT1, SPARC, SPARCL1, SPC25, SPDL1, SPEN, SPON2, SPRY2, SPSB1, SQSTM1, SRL, SSRP1, ST3GAL1, STEAP4, STMN1, SULF1, SUN2, SUSD5, SVIL, SYNM, SYNPO, SYNPO2, SYTL2, TAGLN, TBC1D1, TCF19, TCF21, TCIM, TENT5A, TFDP1, TGFBI, TGFBR3, TGM2, THY1, TIMP1, TIMP3, TIPARP, TK1, TM4SF1, TMEM106C, TMEM119, TMEM158, TMEM176A, TMEM176B, TMEM38B, TMPO, TMSB10, TMSB15A, TNFAIP2, TNFAIP3, TNFSF10, TNS1, TOB2, TOP1, TOP2A, TOR1AIP1, TPM2, TPM3, TPX2, TRIOBP, TRPA1, TSC22D2, TSPYL2, TUBA1B, TUBA1C, TUBB, TUBB4B, TUBB6, TXNIP, TYMS, UACA, UBE2C, UBE2T, UGCG, USP1, UTRN, VCAN, VEZF1, WNT2B, WNT5A, YBX1, YBX3, YWHAG, YWHAH, ZBTB16, ZBTB21, ZC3H12A, ZC3HAV1, ZFAND5, ZFHX3, ZFP36, ZNF331, ZWILCH, ZWINT
Column: 42003_2022_4298_MOESM9_ESM.xlsx-Supplementary_Data5-gene
Caption: myofibroblasts were then grouped into seven subpopulations (Supplementary Fig. 5a, b, c, Supplementary Data **6**)  Supplementary Data 6

Genes (1457): A2M, ABCA6, ABCA8, ABCA9, ABCC4, ABCC9, ABI3BP, ABL1, ABL2, ABLIM1, ACAN, ACKR3, ACP5, ACSL4, ACTA2, ACTB, ACTG2, ACTN1, ACTN4, ACTR2, ACTR3, ACVRL1, ADAM19, ADAM28, ADAM33, ADAMDEC1, ADAMTS1, ADAMTS12, ADAMTS2, ADAMTS4, ADAMTS5, ADAMTS7, ADAMTS9, ADAMTSL3, ADAMTSL4, ADAP2, ADCY3, ADCY5, ADD3, ADGRA2, ADGRD1, ADGRF5, ADGRL2, ADGRL3, ADH1B, ADH5, ADIRF, ADISSP, ADM, ADM2, AEBP1, AFAP1L2, AFF1, AGRN, AGT, AHNAK, AHR, AKAP1, AKAP12, AKR1B1, ALCAM, ALDH1A1, ALDH1A3, ALDH2, ALKAL2, AMD1, AMPD3, ANGPT1, ANGPT2, ANGPTL1, ANGPTL2, ANK2, ANKRD10, ANO1, ANTXR1, ANXA1, ANXA11, ANXA2, ANXA5, ANXA6, AOC3, AOPEP, AOX1, AP2S1, APBB1IP, APBB2, APCDD1, APLP2, APOD, APOE, APOLD1, APP, AREG, ARHGAP1, ARHGAP15, ARHGAP17, ARHGAP21, ARHGAP26, ARHGAP28, ARHGAP29, ARHGAP42, ARHGDIA, ARHGDIB, ARHGEF12, ARHGEF17, ARHGEF7, ARID5B, ARPC1A, ARPC2, ARPC5, ARRDC3, ASAH1, ASAP1, ASPH, ASPN, ATF3, ATP10D, ATP1A1, ATP1B1, ATP1B2, ATP1B3, ATP2B1, ATP2B4, ATP5F1B, ATP6V1B2, ATRAID, AVPR1A, AXL, AZI2, B2M, B3GNT2, B4GALT1, BAG3, BAX, BCAM, BCAR1, BCAT1, BCL2L1, BDKRB1, BDKRB2, BGN, BHLHE40, BICC1, BIRC3, BMP1, BMP2, BMP4, BMP5, BMP7, BMP8A, BOC, BPGM, BSG, BST2, BTG1, BTG2, BZW2, C11orf58, C11orf96, C12orf75, C16orf89, C17orf58, C1QL4, C1QTNF1, C1QTNF3, C1QTNF6, C1R, C1S, C1orf21, C1orf54, C2, C3, C7, CA12, CACNA1H, CADM3, CALD1, CALM1, CALM2, CALR, CALU, CAMK2N1, CAP1, CAP2, CAPN6, CAV1, CAV2, CAVIN1, CAVIN3, CBFA2T3, CBLB, CBX3, CBX6, CCDC102B, CCDC107, CCDC3, CCDC68, CCDC71L, CCDC80, CCL11, CCL13, CCL19, CCL2, CCL21, CCL22, CCL23, CCL24, CCL8, CCN1, CCN2, CCN4, CCN5, CCND1, CCND2, CCNG2, CCNI, CCNL1, CD248, CD276, CD302, CD34, CD36, CD4, CD55, CD59, CD63, CD74, CD81, CD82, CD9, CD99, CDC42BPA, CDH11, CDH6, CDKN1A, CDKN1C, CDS2, CEBPB, CEBPD, CELF2, CERCAM, CERS6, CES1, CFD, CFH, CFL1, CFL2, CH25H, CHCHD10, CHI3L1, CHIC2, CHL1, CHN1, CHRDL1, CHST2, CHSY1, CHURC1, CILP, CIRBP, CITED2, CKB, CKLF, CLDN11, CLEC2B, CLEC3B, CLIC1, CLIC4, CLMN, CLMP, CLU, CMIP, CMTM6, CNN1, CNN2, CNOT12, COBLL1, COL11A1, COL12A1, COL14A1, COL15A1, COL18A1, COL1A1, COL1A2, COL27A1, COL3A1, COL4A1, COL4A2, COL4A5, COL4A6, COL5A1, COL5A2, COL5A3, COL6A1, COL6A2, COL6A3, COL7A1, COL8A1, COLEC12, CORO1C, COX17, COX4I2, COX7C, COXFA4, COXFA4L2, CP, CPE, CPED1, CPM, CPNE2, CPQ, CPVL, CPXM1, CRABP2, CREB3L1, CREB5, CREBRF, CREG1, CRIM1, CRIP2, CRISPLD2, CRTC3, CRYAB, CRYBG3, CSF1, CSNK1E, CSPG4, CSRNP1, CSRP1, CSRP2, CST1, CST3, CTHRC1, CTSB, CTSC, CTSD, CTSF, CTSH, CTSK, CTSL, CTSO, CTSS, CXCL1, CXCL11, CXCL12, CXCL14, CXCL2, CXCL3, CXCL8, CXCR4, CYB5A, CYBRD1, CYCS, CYGB, CYP2E1, CYP4B1, CYSTM1, CYTL1, DAAM1, DAAM2, DAB2, DACH1, DAD1, DBN1, DCLK1, DCN, DDAH2, DDHD1, DDIT4, DDR2, DDX21, DGKH, DIAPH2, DIO2, DIXDC1, DKK3, DLC1, DLL1, DLX2, DMD, DMKN, DNAJA1, DNAJB1, DNAJB11, DNM1, DPT, DPYSL2, DPYSL3, DRAM1, DSE, DSEL, DST, DSTN, DUSP1, DUSP14, DUSP5, DUSP6, DYNLT1, EBF1, ECE1, ECM1, ECM2, EDIL3, EDNRA, EDNRB, EEIG2, EFEMP1, EFHD1, EGFL6, EGFLAM, EGFR, EGR1, EHD2, EID1, EIF4A2, ELN, EMID1, EMILIN1, EMILIN2, EMP1, EMP3, ENAH, ENC1, ENHO, ENPEP, ENTPD1, ENTPD6, EPAS1, EPB41L1, EPB41L2, EPHA2, EPHA3, EPS8, ERGIC1, ERRFI1, ESAM, ETS1, ETS2, F2R, F2RL2, F3, FABP4, FABP5, FAIM2, FAM107A, FAM107B, FAM13A, FAM13C, FAM162B, FAM180A, FAT1, FAT4, FAU, FAXDC2, FBH1, FBLIM1, FBLN1, FBLN2, FBLN5, FBN1, FBN2, FBXO32, FCGRT, FERMT2, FEZ1, FFAR3, FGF2, FGF7, FGFR1, FGL2, FHL1, FHL2, FIBIN, FILIP1, FJX1, FKBP10, FKBP4, FKBP5, FKBP9, FLNA, FLNB, FLRT2, FMOD, FN1, FNBP1, FNDC1, FOS, FOSB, FOXF1, FOXF2, FOXN3, FOXO1, FOXO3, FOXQ1, FRMD3, FRMD4A, FRMD6, FRZB, FST, FSTL1, FTH1, FTL, FURIN, FUT8, FXYD5, FXYD6, FYN, FZD1, FZD7, GABARAPL1, GADD45B, GADD45G, GALNT15, GAPDH, GAS1, GAS7, GASK1B, GBP2, GBP4, GDE1, GDF11, GDF15, GDNF, GEM, GFPT2, GFRA1, GGT5, GJA1, GJA4, GJC1, GJC2, GJD3, GLIPR1, GLP2R, GLT8D2, GLUL, GMFG, GNAI1, GNAS, GNB1, GNG2, GNG5, GPC3, GPC6, GPI, GPNMB, GPR4, GPRC5A, GPRC5B, GPX3, GREM1, GREM2, GRN, GSN, GSTM5, GSTO1, GUCY1A1, GUCY1A2, GUCY1B1, GUK1, GULP1, GUSB, H1-0, H3-3B, H4C3, H6PD, HAAO, HACD4, HAPLN1, HAS2, HBEGF, HCFC1R1, HES1, HEXB, HEXIM1, HEY2, HEYL, HGF, HHIP, HIC1, HIF1A, HIGD1B, HIP1, HIVEP3, HLA-A, HLA-B, HLA-C, HLA-DRA, HLA-DRB1, HMGB1, HMGB2, HMOX1, HSBP1, HSD17B2, HSD17B6, HSP90AA1, HSP90B1, HSPA1A, HSPA1B, HSPA2, HSPA5, HSPA8, HSPB1, HSPB6, HSPB8, HSPE1, HSPH1, HTRA1, HTRA3, ICAM1, ICAM4, ID1, ID2, ID3, ID4, IER2, IER3, IER5, IFI27, IFI27L2, IFI44L, IFITM2, IFNGR2, IFT25, IGDCC4, IGF1, IGFBP3, IGFBP4, IGFBP5, IGFBP6, IGFBP7, IGSF10, IL1R1, IL32, IL33, IL6ST, IL7R, ILK, INHBA, INPP4B, INSC, INSR, IQGAP1, IRAG1, IRF1, IRS2, ISCU, ISG15, ISLR, ISYNA1, ITGA1, ITGA11, ITGA4, ITGA5, ITGA7, ITGA8, ITGA9, ITGB1, ITGB3, ITIH5, ITM2A, ITM2C, ITPKB, ITPRIP, JADE1, JAG1, JAM2, JCHAIN, JUN, JUNB, JUND, KANK2, KCNA5, KCNE4, KCNJ8, KCNMB1, KCNN3, KCTD12, KDSR, KIAA0040, KIAA0930, KIAA1217, KIRREL1, KITLG, KLF10, KLF2, KLF4, KLF6, KLF9, KLHL23, KMT2E, KRAS, KREMEN1, KRT18, KRT24, LAMA2, LAMA4, LAMA5, LAMB1, LAMB2, LAMP1, LAP3, LARP6, LASP1, LBH, LDHA, LDLR, LDLRAD3, LDLRAD4, LEF1, LEPR, LGALS3, LGALSL, LGI4, LHFPL6, LIFR, LIMA1, LIMCH1, LIMS1, LINGO1, LMNA, LMO4, LMOD1, LOX, LOXL2, LPAR1, LPL, LPP, LRP1, LRP11, LRP12, LRPAP1, LRRC17, LRRC32, LRRFIP1, LRRN4CL, LSAMP, LSP1, LTBP1, LTBP2, LTBP3, LTBP4, LUM, LURAP1L, LY6E, LY6H, LZTS1, MAB21L2, MAF, MAF1, MAFK, MAGED1, MAGED2, MAMDC2, MAN2A1, MAP1B, MAP1LC3A, MAP3K20, MAP3K7CL, MAP3K8, MAP4K4, MAPKAP1, MAPRE2, MARCKS, MARCKSL1, MATN2, MBP, MCAM, MCL1, MCTP1, MCTP2, MDK, MEDAG, MEF2C, MEF2D, MEIS1, MEIS2, MEST, METRNL, MFAP2, MFAP4, MFAP5, MFGE8, MGAT5, MGLL, MGP, MGST1, MGST3, MITF, MME, MMP11, MMP14, MMP19, MMP2, MMP21, MMP23B, MOXD1, MPHOSPH6, MPRIP, MRC2, MRPS6, MSC, MSN, MSRB3, MT-ATP8, MT-ND1, MT-ND2, MT-ND3, MT-ND6, MT1E, MT1X, MT2A, MTCL2, MTHFD2, MTUS1, MUSK, MXI1, MXRA5, MYADM, MYC, MYH10, MYH11, MYH9, MYL12A, MYL6, MYL9, MYLK, MYLK2, MYO10, MYO1B, MYOCD, NAB1, NAMPT, NBEAL1, NBL1, NBPF1, NCAM1, NCK2, NCOA7, NCOR2, NDRG1, NDRG2, NDUFB1, NEGR1, NEO1, NES, NET1, NEURL1B, NEXN, NFASC, NFE2L2, NFIA, NFIB, NFIC, NFIX, NFKB1, NFKBIA, NFKBIZ, NIBAN1, NIBAN2, NID1, NID2, NINJ1, NIPAL2, NKX2-3, NNMT, NOTCH1, NOTCH3, NOVA1, NPC2, NPNT, NPTN, NPY, NR2F2, NR4A1, NR4A3, NRARP, NREP, NRG1, NRIP2, NRK, NRP1, NSG1, NT5DC2, NT5E, NTN4, NUCB1, NUCB2, NUCKS1, NUDT4, OAZ2, ODF2L, OGN, OLFML1, OLFML2A, OLFML2B, OLFML3, OMD, OR51E1, OS9, OSBPL1A, OSMR, OSR2, OTULINL, P2RY1, P2RY14, P4HA2, PABPC1, PAG1, PAK1, PALLD, PALM, PALM2AKAP2, PAM, PAMR1, PAPLN, PAPPA, PAPSS2, PARD6G, PARM1, PARVA, PAWR, PBX1, PBX3, PCDH18, PCDH19, PCDH7, PCOLCE, PCOLCE2, PCSK6, PCYOX1, PDE3A, PDE4B, PDE4D, PDGFA, PDGFC, PDGFD, PDGFRA, PDGFRB, PDIA3, PDIA5, PDIA6, PDK4, PDLIM1, PDLIM3, PDLIM5, PDLIM7, PDPN, PEAK1, PELO, PFDN5, PFKFB3, PFN1, PGF, PGM5, PGRMC1, PHF14, PHF3, PHLDA1, PHLDA2, PHLDB2, PI16, PICALM, PID1, PIEZO2, PIGT, PIK3R1, PIM1, PIM3, PITX1, PLA2G2A, PLAAT4, PLAC9, PLAT, PLAU, PLBD2, PLCB1, PLCE1, PLCL1, PLD3, PLEKHA4, PLEKHH2, PLIN2, PLK2, PLLP, PLN, PLOD2, PLPP1, PLPP3, PLS3, PLSCR4, PLTP, PLXDC1, PLXDC2, PLXND1, PMAIP1, PMEPA1, PMP22, PNRC1, PODN, POLR2L, POLR3G, POSTN, PPDPF, PPFIBP1, PPIA, PPIB, PPIC, PPIF, PPL, PPM1K, PPP1CB, PPP1CC, PPP1R10, PPP1R12A, PPP1R12B, PPP1R14A, PPP1R15A, PPP3CA, PRCP, PRDM1, PRDX2, PRDX6, PRELP, PREX2, PRKAR1A, PRKAR2B, PRKG1, PRNP, PROCR, PROM1, PROS1, PRRX1, PRSS23, PSAP, PSD3, PSMA7, PSMB4, PSME1, PSME2, PTCH1, PTGDS, PTGER2, PTGER4, PTGES, PTGFRN, PTGIS, PTGS1, PTGS2, PTK2, PTMA, PTMS, PTN, PTP4A3, PTPN2, PTPRD, PTPRE, PTPRM, PTX3, PXDC1, PXDN, PXK, PXN, QSOX1, RAB31, RAB8B, RABAC1, RABGAP1, RAI14, RALGPS2, RAP1B, RAP2A, RAPGEF2, RARRES2, RASAL2, RASD2, RASL11A, RBP1, RBP5, RBPJ, RBPMS, RCAN2, RCN1, RCN2, RCSD1, RDH10, RECK, REV3L, RFC1, RFLNB, RFTN1, RGCC, RGMA, RGS10, RGS16, RGS2, RGS21, RGS22, RGS5, RGS7BP, RHOB, RHOBTB3, RHOC, RHOJ, RHOQ, RND3, RNF152, ROCK1, ROCK2, RORA, RPL10, RPL11, RPL12, RPL13, RPL13A, RPL14, RPL15, RPL18, RPL18A, RPL19, RPL21, RPL23A, RPL24, RPL26, RPL27, RPL27A, RPL30, RPL31, RPL32, RPL35, RPL35A, RPL36, RPL36AL, RPL37, RPL37A, RPL5, RPL7, RPL7A, RPL8, RPL9, RPLP0, RPLP1, RPLP2, RPS10, RPS12, RPS15, RPS15A, RPS16, RPS19, RPS2, RPS21, RPS25, RPS26, RPS27, RPS27A, RPS29, RPS3, RPS3A, RPS4Y1, RPS6, RPS6KA2, RPS9, RRAD, RSPO3, RSU1, RTN3, RTN4, RUNX1, RYBP, S100A10, S100A13, S100A4, S100A6, S1PR3, SAMD11, SAMHD1, SASH1, SAT1, SBDS, SCARA3, SCARA5, SCN4B, SCN7A, SCPEP1, SCUBE2, SDC2, SDC3, SDC4, SDCBP, SEC61G, SELENOM, SELENOP, SELENOW, SEMA3A, SEMA3C, SEMA3D, SEMA3E, SEMA4D, SEMA5A, SEMA5B, SEPTIN11, SEPTIN4, SEPTIN7, SEPTIN8, SEPTIN9, SERPINE1, SERPINE2, SERPINF1, SERPING1, SERPINH1, SERPINI1, SERTAD1, SFRP1, SFRP2, SGCD, SGCE, SGK1, SH2B3, SH3BGRL, SH3BGRL3, SH3BP4, SH3BP5, SH3D19, SH3KBP1, SH3PXD2B, SHISA3, SKI, SLC12A2, SLC16A1, SLC19A2, SLC1A5, SLC25A5, SLC26A2, SLC29A1, SLC2A1, SLC2A3, SLC35F1, SLC39A14, SLC44A1, SLC44A2, SLC46A3, SLCO3A1, SLIT2, SLIT3, SLITRK6, SLK, SLPI, SMARCA2, SMC4, SMC6, SMIM14, SMOC2, SMPDL3A, SMTN, SNED1, SNRK, SNX5, SOCS2, SOCS3, SOD2, SOD3, SORBS1, SORBS2, SORBS3, SORT1, SOSTDC1, SOX4, SOX6, SPARC, SPARCL1, SPART, SPATS2L, SPECC1, SPON1, SPON2, SPRY1, SPRY2, SPRY4, SPSB1, SPTBN1, SQSTM1, SRC, SRP14, SRPX, SRPX2, SRSF5, SRSF7, SSC5D, SSPN, SSR3, SSR4, SSRP1, STARD13, STARD4, STAT1, STEAP2, STEAP4, STMN2, STOM, SULF1, SULF2, SVEP1, SVIL, SYDE1, SYNE2, SYNM, SYNPO, SYNPO2, SYTL2, TACC1, TAGLN, TAGLN2, TBC1D1, TBX2, TBX21, TBX3, TCEAL3, TCEAL4, TCEAL7, TCF21, TCF4, TCF7L2, TCIM, TEAD3, TENT5A, TES, TGFB1I1, TGFBI, TGFBR2, TGFBR3, TGIF1, TGM2, THBD, THBS1, THBS2, THBS4, THSD4, THUMPD1, THY1, TIMP1, TIMP2, TIMP3, TINAGL1, TIPARP, TLE1, TLE4, TLN1, TM4SF1, TMBIM1, TMEM119, TMEM158, TMEM176A, TMEM176B, TMEM184B, TMEM204, TMEM47, TMOD3, TMSB10, TMT1A, TMTC2, TMX4, TNC, TNFAIP2, TNFAIP3, TNFAIP8, TNFSF10, TNFSF11, TNFSF13B, TNRC6A, TNRC6B, TNS1, TNS3, TNXB, TOB1, TOMM7, TP53I11, TPM1, TPM2, TPM4, TPPP3, TPST1, TRAK1, TRAM1, TRIB1, TRIB2, TRIP10, TRPA1, TSC22D1, TSC22D3, TSHZ2, TSPAN12, TSPAN13, TSPAN2, TSPAN33, TSPAN4, TSPYL2, TTC3, TUBA1B, TUBB4B, TWIST2, TXNIP, TYMP, UACA, UAP1, UBA2, UBB, UBC, UBE2E3, UCHL1, UGCG, UGDH, UGP2, UNC5B, UNC5C, UQCR11, USP53, UTRN, VAMP2, VAMP5, VASN, VASP, VAT1, VCAM1, VCAN, VCL, VEGFA, VEGFD, VGLL3, VSTM2A, VWA5A, WARS1, WBP2, WDR1, WFDC1, WFDC11, WLS, WNT2, WNT2B, WNT4, WNT5A, WSB1, WTAP, WWP1, XAF1, YWHAZ, ZBTB16, ZBTB20, ZC3H12A, ZEB1, ZEB2, ZFAND5, ZFHX3, ZFP36, ZFP36L2, ZMIZ1, ZNF106, ZNF385A, ZYX
Column: 42003_2022_4298_MOESM6_ESM.xlsx-Supplementary_Data2-Unnamed_0
Caption: populations of myofibroblasts and fibroblasts in human colon mucosa (Fig. 4a, b, Supplementary Data **3**)  Supplementary Data 3

Genes (1424): A2M, ABCA6, ABCA8, ABCA9, ABCC4, ABCC9, ABI3BP, ABL1, ABL2, ABLIM1, ACAN, ACKR3, ACP5, ACSL4, ACTA2, ACTB, ACTG2, ACTN1, ACTN4, ACTR2, ACTR3, ACVRL1, ADAM19, ADAM28, ADAM33, ADAMDEC1, ADAMTS1, ADAMTS12, ADAMTS2, ADAMTS4, ADAMTS5, ADAMTS7, ADAMTS9, ADAMTSL3, ADAMTSL4, ADAP2, ADCY3, ADCY5, ADD3, ADGRA2, ADGRD1, ADGRF5, ADGRL2, ADGRL3, ADH1B, ADH5, ADIRF, ADISSP, ADM, AEBP1, AFAP1L2, AFF1, AGRN, AGT, AHNAK, AHR, AKAP12, AKR1B1, ALCAM, ALDH1A1, ALDH1A3, ALDH2, ALKAL2, AMD1, AMPD3, ANGPT1, ANGPT2, ANGPTL1, ANGPTL2, ANK2, ANKRD10, ANO1, ANTXR1, ANXA1, ANXA2, ANXA5, ANXA6, AOC3, AOPEP, AOX1, AP2S1, APBB1IP, APBB2, APCDD1, APLP2, APOD, APOE, APOLD1, APP, AREG, ARHGAP1, ARHGAP15, ARHGAP17, ARHGAP21, ARHGAP26, ARHGAP28, ARHGAP29, ARHGAP42, ARHGDIA, ARHGDIB, ARHGEF12, ARHGEF17, ARHGEF7, ARID5B, ARPC1A, ARPC2, ARPC5, ARRDC3, ASAH1, ASAP1, ASPH, ASPN, ATF3, ATP10D, ATP1A1, ATP1B1, ATP1B2, ATP1B3, ATP2B1, ATP2B4, ATP5F1B, ATP6V1B2, ATRAID, AVPR1A, AXL, AZI2, B2M, B3GNT2, B4GALT1, BAG3, BAX, BCAM, BCAR1, BCAT1, BCL2L1, BDKRB1, BDKRB2, BGN, BHLHE40, BICC1, BIRC3, BMP1, BMP2, BMP4, BMP5, BMP7, BMP8A, BOC, BPGM, BSG, BST2, BTG1, BTG2, BZW2, C11orf58, C11orf96, C12orf75, C16orf89, C17orf58, C1QTNF1, C1QTNF3, C1QTNF6, C1R, C1S, C1orf21, C1orf54, C2, C3, C7, CA12, CACNA1H, CADM3, CALD1, CALM1, CALM2, CALR, CALU, CAMK2N1, CAP1, CAP2, CAPN6, CAV1, CAV2, CAVIN1, CAVIN3, CBFA2T3, CBLB, CBX3, CBX6, CCDC102B, CCDC107, CCDC3, CCDC68, CCDC71L, CCDC80, CCL11, CCL13, CCL19, CCL2, CCL21, CCL8, CCN1, CCN2, CCN4, CCN5, CCND1, CCND2, CCNG2, CCNI, CCNL1, CD248, CD276, CD302, CD34, CD36, CD4, CD55, CD59, CD63, CD74, CD81, CD82, CD9, CD99, CDC42BPA, CDH11, CDH6, CDKN1A, CDKN1C, CDS2, CEBPB, CEBPD, CELF2, CERCAM, CERS6, CES1, CFD, CFH, CFL1, CFL2, CH25H, CHCHD10, CHI3L1, CHIC2, CHL1, CHN1, CHRDL1, CHST2, CHSY1, CHURC1, CILP, CIRBP, CITED2, CKB, CLDN11, CLEC2B, CLEC3B, CLIC1, CLIC4, CLMN, CLMP, CLU, CMIP, CMTM6, CNN1, CNN2, CNOT12, COBLL1, COL11A1, COL12A1, COL14A1, COL15A1, COL18A1, COL1A1, COL1A2, COL27A1, COL3A1, COL4A1, COL4A2, COL4A5, COL4A6, COL5A1, COL5A2, COL5A3, COL6A1, COL6A2, COL6A3, COL7A1, COL8A1, COLEC12, CORO1C, COX17, COX4I2, COX7C, COXFA4, COXFA4L2, CP, CPE, CPED1, CPM, CPNE2, CPQ, CPVL, CPXM1, CRABP2, CREB3L1, CREB5, CREBRF, CREG1, CRIM1, CRIP2, CRISPLD2, CRTC3, CRYAB, CRYBG3, CSF1, CSNK1E, CSPG4, CSRNP1, CSRP1, CSRP2, CST1, CST3, CTHRC1, CTSB, CTSC, CTSD, CTSF, CTSH, CTSK, CTSL, CTSO, CTSS, CXCL1, CXCL12, CXCL14, CXCL2, CXCL3, CXCL8, CXCR4, CYB5A, CYBRD1, CYCS, CYGB, CYP4B1, CYSTM1, CYTL1, DAAM1, DAAM2, DAB2, DACH1, DAD1, DBN1, DCLK1, DCN, DDAH2, DDHD1, DDIT4, DDR2, DDX21, DGKH, DIAPH2, DIO2, DIXDC1, DKK3, DLC1, DLL1, DMD, DMKN, DNAJA1, DNAJB1, DNM1, DPT, DPYSL2, DPYSL3, DRAM1, DSE, DSEL, DST, DSTN, DUSP1, DUSP14, DUSP5, DUSP6, DYNLT1, EBF1, ECE1, ECM1, ECM2, EDIL3, EDNRA, EDNRB, EEIG2, EFEMP1, EFHD1, EGFL6, EGFLAM, EGFR, EGR1, EHD2, EID1, EIF4A2, ELN, EMID1, EMILIN1, EMILIN2, EMP1, EMP3, ENAH, ENC1, ENHO, ENPEP, ENTPD1, EPAS1, EPB41L1, EPB41L2, EPHA2, EPHA3, EPS8, ERGIC1, ERRFI1, ESAM, ETS1, ETS2, F2R, F2RL2, F3, FABP4, FABP5, FAIM2, FAM107A, FAM107B, FAM13A, FAM13C, FAM162B, FAM180A, FAT1, FAT4, FAU, FAXDC2, FBH1, FBLIM1, FBLN1, FBLN2, FBLN5, FBN1, FBN2, FBXO32, FCGRT, FERMT2, FEZ1, FGF2, FGF7, FGFR1, FGL2, FHL1, FHL2, FIBIN, FILIP1, FJX1, FKBP10, FKBP4, FKBP5, FKBP9, FLNA, FLNB, FLRT2, FMOD, FN1, FNBP1, FNDC1, FOS, FOSB, FOXF1, FOXF2, FOXN3, FOXO1, FOXO3, FOXQ1, FRMD3, FRMD4A, FRMD6, FRZB, FST, FSTL1, FTH1, FTL, FURIN, FUT8, FXYD5, FXYD6, FYN, FZD1, FZD7, GABARAPL1, GADD45B, GADD45G, GALNT15, GAPDH, GAS1, GAS7, GASK1B, GBP2, GBP4, GDE1, GDF11, GDF15, GDNF, GEM, GFPT2, GFRA1, GGT5, GJA1, GJA4, GJC1, GLIPR1, GLP2R, GLT8D2, GLUL, GMFG, GNAI1, GNAS, GNB1, GNG2, GNG5, GPC3, GPC6, GPI, GPNMB, GPR4, GPRC5A, GPRC5B, GPX3, GREM1, GREM2, GRN, GSN, GSTM5, GSTO1, GUCY1A1, GUCY1A2, GUCY1B1, GUK1, GULP1, GUSB, H1-0, H3-3B, H4C3, H6PD, HAAO, HACD4, HAPLN1, HAS2, HBEGF, HCFC1R1, HES1, HEXB, HEXIM1, HEY2, HEYL, HGF, HHIP, HIC1, HIF1A, HIGD1B, HIP1, HIVEP3, HLA-A, HLA-B, HLA-C, HLA-DRA, HLA-DRB1, HMGB1, HMGB2, HMOX1, HSBP1, HSD17B2, HSD17B6, HSP90AA1, HSP90B1, HSPA1A, HSPA1B, HSPA2, HSPA5, HSPA8, HSPB1, HSPB6, HSPB8, HSPE1, HSPH1, HTRA1, HTRA3, ICAM1, ICAM4, ID1, ID2, ID3, ID4, IER2, IER3, IER5, IFI27, IFI27L2, IFI44L, IFITM2, IFNGR2, IGDCC4, IGF1, IGFBP3, IGFBP4, IGFBP5, IGFBP6, IGFBP7, IGSF10, IL1R1, IL32, IL33, IL6ST, IL7R, ILK, INHBA, INPP4B, INSC, INSR, IQGAP1, IRAG1, IRF1, IRS2, ISCU, ISG15, ISLR, ISYNA1, ITGA1, ITGA11, ITGA4, ITGA5, ITGA7, ITGA8, ITGA9, ITGB1, ITGB3, ITIH5, ITM2A, ITM2C, ITPKB, ITPRIP, JADE1, JAG1, JAM2, JCHAIN, JUN, JUNB, JUND, KANK2, KCNA5, KCNE4, KCNJ8, KCNMB1, KCNN3, KCTD12, KDSR, KIAA0040, KIAA0930, KIAA1217, KIRREL1, KITLG, KLF10, KLF2, KLF4, KLF6, KLF9, KLHL23, KMT2E, KRAS, KREMEN1, KRT18, KRT24, LAMA2, LAMA4, LAMA5, LAMB1, LAMB2, LAMP1, LAP3, LARP6, LASP1, LBH, LDHA, LDLR, LDLRAD3, LDLRAD4, LEF1, LEPR, LGALS3, LGALSL, LGI4, LHFPL6, LIFR, LIMA1, LIMCH1, LIMS1, LINGO1, LMNA, LMO4, LMOD1, LOX, LOXL2, LPAR1, LPL, LPP, LRP1, LRPAP1, LRRC17, LRRC32, LRRFIP1, LRRN4CL, LSAMP, LSP1, LTBP1, LTBP2, LTBP3, LTBP4, LUM, LURAP1L, LY6E, LY6H, LZTS1, MAB21L2, MAF, MAFK, MAGED1, MAGED2, MAMDC2, MAN2A1, MAP1B, MAP1LC3A, MAP3K20, MAP3K7CL, MAP3K8, MAP4K4, MAPKAP1, MAPRE2, MARCKS, MARCKSL1, MATN2, MBP, MCAM, MCL1, MCTP1, MCTP2, MDK, MEDAG, MEF2C, MEF2D, MEIS1, MEIS2, MEST, METRNL, MFAP2, MFAP4, MFAP5, MFGE8, MGAT5, MGLL, MGP, MGST1, MGST3, MITF, MME, MMP11, MMP14, MMP19, MMP2, MOXD1, MPHOSPH6, MPRIP, MRC2, MRPS6, MSC, MSN, MSRB3, MT-ATP8, MT-ND1, MT-ND2, MT-ND3, MT-ND6, MT1E, MT1X, MT2A, MTCL2, MTHFD2, MTUS1, MUSK, MXI1, MXRA5, MYADM, MYC, MYH10, MYH11, MYH9, MYL12A, MYL6, MYL9, MYLK, MYO10, MYO1B, MYOCD, NAB1, NAMPT, NBEAL1, NBL1, NBPF1, NCAM1, NCK2, NCOA7, NCOR2, NDRG1, NDRG2, NDUFB1, NEGR1, NEO1, NES, NET1, NEURL1B, NEXN, NFASC, NFE2L2, NFIA, NFIB, NFIC, NFIX, NFKB1, NFKBIA, NFKBIZ, NIBAN1, NIBAN2, NID1, NID2, NINJ1, NIPAL2, NKX2-3, NNMT, NOTCH1, NOTCH3, NOVA1, NPC2, NPNT, NPTN, NPY, NR2F2, NR4A1, NR4A3, NRARP, NREP, NRG1, NRIP2, NRK, NRP1, NSG1, NT5DC2, NT5E, NTN4, NUCB1, NUCB2, NUCKS1, NUDT4, OAZ2, ODF2L, OGN, OLFML1, OLFML2A, OLFML2B, OLFML3, OMD, OR51E1, OS9, OSBPL1A, OSMR, OSR2, OTULINL, P2RY1, P2RY14, P4HA2, PABPC1, PAG1, PAK1, PALLD, PALM, PALM2AKAP2, PAM, PAMR1, PAPLN, PAPPA, PAPSS2, PARD6G, PARM1, PARVA, PAWR, PBX1, PBX3, PCDH18, PCDH19, PCDH7, PCOLCE, PCOLCE2, PCSK6, PCYOX1, PDE3A, PDE4B, PDE4D, PDGFA, PDGFC, PDGFD, PDGFRA, PDGFRB, PDIA3, PDIA5, PDIA6, PDK4, PDLIM1, PDLIM3, PDLIM5, PDLIM7, PDPN, PEAK1, PELO, PFDN5, PFKFB3, PFN1, PGF, PGM5, PGRMC1, PHF14, PHF3, PHLDA1, PHLDA2, PHLDB2, PI16, PICALM, PID1, PIEZO2, PIGT, PIK3R1, PIM1, PIM3, PITX1, PLA2G2A, PLAAT4, PLAC9, PLAT, PLAU, PLBD2, PLCB1, PLCE1, PLCL1, PLD3, PLEKHA4, PLEKHH2, PLIN2, PLK2, PLN, PLOD2, PLPP1, PLPP3, PLS3, PLSCR4, PLTP, PLXDC1, PLXDC2, PLXND1, PMAIP1, PMEPA1, PMP22, PNRC1, PODN, POLR2L, POSTN, PPDPF, PPFIBP1, PPIA, PPIB, PPIC, PPIF, PPL, PPM1K, PPP1CB, PPP1CC, PPP1R10, PPP1R12A, PPP1R12B, PPP1R14A, PPP1R15A, PPP3CA, PRCP, PRDM1, PRDX2, PRDX6, PRELP, PREX2, PRKAR1A, PRKAR2B, PRKG1, PRNP, PROCR, PROM1, PROS1, PRRX1, PRSS23, PSAP, PSD3, PSMA7, PSMB4, PSME1, PSME2, PTCH1, PTGDS, PTGER2, PTGER4, PTGES, PTGFRN, PTGIS, PTGS1, PTGS2, PTK2, PTMA, PTMS, PTN, PTP4A3, PTPRD, PTPRE, PTPRM, PTX3, PXDC1, PXDN, PXK, PXN, QSOX1, RAB31, RAB8B, RABAC1, RABGAP1, RAI14, RALGPS2, RAP1B, RAP2A, RAPGEF2, RARRES2, RASAL2, RASD2, RASL11A, RBP1, RBP5, RBPJ, RBPMS, RCAN2, RCN1, RCN2, RCSD1, RDH10, RECK, REV3L, RFC1, RFLNB, RFTN1, RGCC, RGMA, RGS10, RGS16, RGS2, RGS5, RGS7BP, RHOB, RHOBTB3, RHOC, RHOJ, RHOQ, RND3, RNF152, ROCK1, ROCK2, RORA, RPL10, RPL11, RPL12, RPL13, RPL13A, RPL14, RPL15, RPL18, RPL18A, RPL19, RPL21, RPL23A, RPL24, RPL26, RPL27, RPL27A, RPL30, RPL31, RPL32, RPL35, RPL35A, RPL36, RPL36AL, RPL37, RPL37A, RPL5, RPL7, RPL7A, RPL8, RPL9, RPLP0, RPLP1, RPLP2, RPS10, RPS12, RPS15, RPS15A, RPS16, RPS19, RPS2, RPS21, RPS25, RPS26, RPS27, RPS27A, RPS29, RPS3, RPS3A, RPS4Y1, RPS6, RPS6KA2, RPS9, RRAD, RSPO3, RSU1, RTN3, RTN4, RUNX1, RYBP, S100A10, S100A13, S100A4, S100A6, S1PR3, SAMD11, SAMHD1, SASH1, SAT1, SBDS, SCARA3, SCARA5, SCN4B, SCN7A, SCPEP1, SCUBE2, SDC2, SDC3, SDC4, SDCBP, SEC61G, SELENOM, SELENOP, SELENOW, SEMA3A, SEMA3C, SEMA3D, SEMA3E, SEMA4D, SEMA5A, SEMA5B, SEPTIN11, SEPTIN4, SEPTIN7, SEPTIN8, SEPTIN9, SERPINE1, SERPINE2, SERPINF1, SERPING1, SERPINH1, SERPINI1, SERTAD1, SFRP1, SFRP2, SGCD, SGCE, SGK1, SH2B3, SH3BGRL, SH3BGRL3, SH3BP4, SH3BP5, SH3D19, SH3KBP1, SH3PXD2B, SHISA3, SKI, SLC12A2, SLC16A1, SLC19A2, SLC1A5, SLC25A5, SLC26A2, SLC29A1, SLC2A1, SLC2A3, SLC35F1, SLC39A14, SLC44A1, SLC44A2, SLC46A3, SLCO3A1, SLIT2, SLIT3, SLITRK6, SLK, SLPI, SMARCA2, SMC4, SMC6, SMIM14, SMOC2, SMPDL3A, SMTN, SNED1, SNRK, SNX5, SOCS2, SOCS3, SOD2, SOD3, SORBS1, SORBS2, SORBS3, SORT1, SOSTDC1, SOX4, SOX6, SPARC, SPARCL1, SPART, SPATS2L, SPECC1, SPON1, SPON2, SPRY1, SPRY2, SPRY4, SPSB1, SPTBN1, SQSTM1, SRC, SRP14, SRPX, SRSF5, SRSF7, SSC5D, SSPN, SSR3, SSR4, SSRP1, STARD13, STARD4, STAT1, STEAP2, STEAP4, STMN2, STOM, SULF1, SULF2, SVEP1, SVIL, SYDE1, SYNE2, SYNM, SYNPO, SYNPO2, SYTL2, TACC1, TAGLN, TAGLN2, TBC1D1, TBX2, TBX3, TCEAL3, TCEAL4, TCEAL7, TCF21, TCF4, TCF7L2, TCIM, TEAD3, TENT5A, TES, TGFB1I1, TGFBI, TGFBR2, TGFBR3, TGIF1, TGM2, THBD, THBS1, THBS2, THBS4, THSD4, THUMPD1, THY1, TIMP1, TIMP2, TIMP3, TINAGL1, TIPARP, TLE1, TLE4, TLN1, TM4SF1, TMBIM1, TMEM119, TMEM158, TMEM176A, TMEM176B, TMEM184B, TMEM204, TMEM47, TMOD3, TMSB10, TMT1A, TMTC2, TMX4, TNC, TNFAIP2, TNFAIP3, TNFAIP8, TNFSF10, TNFSF11, TNFSF13B, TNRC6A, TNRC6B, TNS1, TNS3, TNXB, TOB1, TOMM7, TP53I11, TPM1, TPM2, TPM4, TPPP3, TPST1, TRAK1, TRAM1, TRIB1, TRIB2, TRIP10, TRPA1, TSC22D1, TSC22D3, TSHZ2, TSPAN2, TSPAN33, TSPAN4, TSPYL2, TTC3, TUBA1B, TUBB4B, TWIST2, TXNIP, TYMP, UACA, UAP1, UBA2, UBB, UBC, UBE2E3, UCHL1, UGCG, UGDH, UGP2, UNC5B, UNC5C, UQCR11, USP53, UTRN, VAMP2, VAMP5, VASN, VASP, VAT1, VCAM1, VCAN, VCL, VEGFA, VEGFD, VGLL3, VSTM2A, VWA5A, WARS1, WBP2, WDR1, WFDC1, WLS, WNT2, WNT2B, WNT4, WNT5A, WSB1, WTAP, WWP1, XAF1, YWHAZ, ZBTB16, ZBTB20, ZC3H12A, ZEB1, ZEB2, ZFAND5, ZFHX3, ZFP36, ZFP36L2, ZMIZ1, ZNF106, ZNF385A, ZYX
Column: 42003_2022_4298_MOESM6_ESM.xlsx-Supplementary_Data2-gene
Caption: populations of myofibroblasts and fibroblasts in human colon mucosa (Fig. 4a, b, Supplementary Data **3**)  Supplementary Data 3

Paper: PMC9719516 (part 3 of 3)
